Paper: PMC5684251
Source: Rummagene, which extracts columns of genes from supplementary tables. Genes are given as human symbols even where the study used another organism, and not in the table's order.

Column: 12035_2016_Article_297.nxml--Cytokine
Caption: and microglia are in turn the main sources of cytokines in the CNS (Table **1**)  Pro- and anti-inflammatory cytokines involved in the inflammatory response in the CNSIL-1IL-3IL-4IL-6IL-8IL-10IL-12IL-13IL-15IL-18IL-33TNF-αIFN-γ
Genes (8): IL10 IL13 IL15 IL18 IL1B IL3 IL4 IL6
